Paper: PMC11215209
Source: Rummagene, which extracts columns of genes from supplementary tables. Genes are given as human symbols even where the study used another organism, and not in the table's order.

Column: BLOODA_ADV-2023-011739-mmc2.xlsx-Sheet1-Unnamed_1
Genes (281): PTGDR2, CXCR6, CD86, LY9, MME, TNFSF13, TNFRSF10C, CSF2RA, BSG, FGFR3, TLR3, CD226, CXCR3, CDH2, NGFR, ICOS, INSR, LAMP3, LAIR1, CD22, IL3RA, LAMP2, TNFRSF8, TNFSF11, CD7, KLRK1, ITGA5, CD19, TSPAN7, CD276, CR2, CD151, PDCD1, CD53, LAG3, ENPEP, CD6, TNFSF14, CD4, CCR9, CD68, SIGLEC5, IFNGR1, FZD4, BST1, FLT3, LEPR, NRP1, SIRPG, CD46, IL12RB1, TNFSF13B, CD59, BCAM, SEMA4D, KLRD1, TNFRSF13B, CEACAM5, CD38, CD48, SIRPB1, CD40, TLR4, ADGRE2, THY1, TNFRSF1B, CLEC7A, CD177, MUC1, IGF2R, CR1, TLR1, ICAM2, TLR6, MRC1, MCAM, ACKR1, S1PR1, TNFSF9, LAMP1, CEACAM6, ITGAV, NCR3, FZD3, SLAMF7, MS4A1, FUT4, CD52, CD63, CD74, FCRL5, ITGA1, CTLA4, IL1R2, IL5RA, TNFRSF4, B3GAT1, SDC2, ACE, CDCP1, CDH6, DPP4, IL18R1, CSF3R, CD5, F3, TNFRSF1A, TNFSF10, PROM1, SIGLEC7, TNFRSF18, FAS, KEL, CD34, ICAM3, CD14, HAVCR1, CD36, CD84, FGFR2, MSR1, ITGA6, PECAM1, CCR1, KLRB1, CLEC10A, ERBB2, PVR, CD302, CCR7, CD2, TNFRSF10A, ITGB3, KIT, TNFRSF9, NCAM1, SLAMF6, CCR3, ALCAM, CD8A, FCER2, SELE, SLC44A1, CD160, ITGB1, MPL, FASLG, PLAUR, CDH1, CLEC9A, CD55, CD70, BTLA, CD47, CSF2RB, KLRC2, SELPLG, TNFRSF13C, CDH5, MST1R, NCR1, CD81, ENPP3, IL15RA, TNFRSF10D, CD244, IL18RAP, TREM1, PTPRC, HAVCR2, CD83, IL17RA, CD27, NECTIN2, VCAM1, CDH11, KDR, LRP1, JAG1, CLEC12A, CD93, TLR8, CD40LG, IL2RG, CD72, CD207, TNFRSF21, NCR2, SDC1, CCR5, TNFSF4, SPN, IGF1R, ANPEP, CLEC4D, TNFRSF10B, ITGB7, CEACAM8, LIFR, TLR10, THBD, CXCR4, SELP, CD101, ITGAE, CRTAM, ATP1B3, CD82, FGFR4, CA9, SEMA7A, FCGR1A, PDCD1LG2, GP9, IL6ST, TLR2, ENTPD1, FCAMR, CD28, CD200, CD37, CD24, IL2RB, CD96, CD274, ITGB2, IL7R, CCR6, CXCR1, CXCR5, TNFRSF12A, CD180, BST2, LTBR, KIR2DS1, TFRC, CD69, CCR4, ICOSLG, NECTIN1, CD58, SELL, FCAR, CD9, F11R, SLAMF1, TPBG, CD163, ITGB4, BMPR1A, CD109, PRNP, CLEC4M, L1CAM, IL6R, CSF1R, TNFSF8, TLR9, CD209, CLEC4C, TNFRSF17, IL4R, ICAM1, FCGR3B, PTPRJ, TNFRSF14, CD33, CD164, ABCG2, SLAMF8, VPREB1, C5AR1, CD44, IL9R, CCR2, GYPA, NT5E, CD80, CD99, LILRA4, SIGLEC1
